Gene lists read by software from the paper's tables and supplementary files (Rummagene). Names were converted to human gene symbols, whatever the organism studied; row order is not kept.

Genes (15): ADGRG6 CTSV DAPK1 DCAF12L2 FRMD3 JARID2 MITF NTRK2 RAD21L1 RTTN SEMA6A SLC25A22 TAFA4 TLE1 UBAP2
Column: mmc1.xlsx-Eggshell_SnpEff-Symbol

Genes (72): ADAMDEC1 ADAMTS12 ADGRG6 AGTPBP1 AP3S1 ARL6IP5 ATG12 AUH CDC14B CELF4 CFC1 COL21A1 COMMD10 CRACR2A CSNK2A1 CTSV DAPK1 DCAF12L2 DOCK5 DTNBP1 EOGT FBP1 FKBP1A FRMD3 GAS1 GJA4 GKAP1 HAUS1 IFI27L2 IFNA1 IFNW1 IQGAP2 IRF7 ISCA1 JARID2 LRRC2 MITF NAA35 NCDN NEFL NEFM NPR3 NSFL1C NTRK2 PCDH18 PIK3C3 PNPLA2 PRXL2C PSMF1 RAD21L1 RAD23B RASSF7 RSPO4 SCRT2 SEMA6A SIRPA SLC25A22 STK35 SYK TAFA4 TARS1 TFAP2E TLE1 TLE4 TMEM35B TPPP2 TSTD1 TUT7 UBA3 UBAP1 UBAP2 ZMYM4
Column: mmc1.xlsx-Eggshell_GALLO-Gene_name

Genes (27): BNC2 CAMK4 CELF4 EPB41L4A FRMD3 KCNV2 LVRN MTAP MTREX NEDD4L NFIB OSMR PLPP1 REEP5 RICTOR RIT2 SEMA6A SKIC2 SLC1A3 SMIM15 STARD4 SUB1 SYK TLE1 TPPP2 TRIM36 ZDHHC21
Column: mmc1.xlsx-Shank_SnpEff-Symbol

Genes (75): ATP8B1 AUH BNC2 C21orf91 CAMK4 CCNO CD72 CDKN2A CDKN2B CELF4 CER1 CHODL CMC1 COMMD10 CRIM1 DDX4 DEPDC1B DIRAS2 DTWD2 ELOVL7 EPB41L4A FECH FEM1C FRMD3 FYB1 GKAP1 GRAMD2B HDHD2 HINT1 IER3IP1 KCNV2 LIFR LYSMD3 MBLAC2 MSMP MTAP MTREX NADK2 NARS1 NCAM2 NDUFAF2 NEDD4L NFIB NREP OSMR PLPP1 PUM3 RANBP3L RBMS3 RFX3 RGP1 RICTOR SEMA6A SLC1A3 SLC38A9 SMIM15 SNCAIP SRFBP1 ST8SIA3 STARD4 SUB1 SYK TAF1C TLE1 TMEM174 TMPRSS15 TPPP2 TRIM36 TTC39B TXNL1 VLDLR WDR36 WDR7 ZDHHC21 ZFR2
Column: mmc1.xlsx-Shank_GALLO-Gene_name

Paper: PMC11004871
